Paper: PMC5261005
Gene lists read by software from the paper's tables and supplementary files (Rummagene). Names were converted to human gene symbols, whatever the organism studied; row order is not kept.

Column: cddis2016417a.nxml--Target
Caption: proliferation and/or migration. The composition of the stimuli appeared to be cancer cell line-specific (**Table 4**)  Proteins identified as possible mediators of increased proliferation and migration of ovarian cancer cells exposed to CM from senescent HPMCsCCL2CXCL1CXCL8FibronectinIL-6MMP-3PAI-1TGF-β1TSP-1ICAM-1uPAVEGF
Genes (18): CCL2 CCN2 CXCL1 CXCL12 CXCL8 FGF2 FGFBP1 ICAM1 IL6 IL6R MMP3 PCNA PLAU SERPINE1 SETD2 THBS1 TIMP1 VEGFA

Column: cddis2016417a.nxml--Recombinant_protein
Genes (9): CCL2 CXCL1 CXCL8 ICAM1 IL6 MMP3 SERPINE1 THBS1 VEGFA
